Gene lists read by software from the paper's tables and supplementary files (Rummagene). Names were converted to human gene symbols, whatever the organism studied; row order is not kept.

Genes (5): DCT, F2, PC, PLOD1, QPCT
Column: jci-135-155191-s209.xlsx-data_frame-Cell_Lineage

Genes (869): A1CF, AAGAB, AAK1, ABCC4, ABHD18, ABHD3, ABLIM3, ABTB2, ACACA, ACACB, ACADM, ACADVL, ACAT1, ACOX1, ACOX2, ACSS1, ACTR3, ACVR1, ACVR1B, ADAM22, ADAM9, ADAMTS6, ADAMTSL3, ADARB2, ADCY1, ADD1, ADGRF1, ADGRL4, ADNP, AEBP2, AFF1, AGO2, AHCYL2, AIF1L, AJAP1, AK9, AKAP19, ALDH1A1, AMY2B, ANK2, ANKRD10, ANKRD13A, ANKRD13C, ANKRD26, ANKS1B, ANO6, ANP32A, AOX1, AP1B1, AP1G1, APOO, APPBP2, AQP6, ARAP1, ARAP3, AREL1, ARFGEF1, ARFGEF3, ARHGAP31, ARHGAP44, ARHGAP5, ARID1B, ARID3A, ARID4A, ARID5B, ARL5C, ARMC2, ASAP1, ASB3, ASIP, ASPA, ASRGL1, ATF6, ATG10, ATP10D, ATP2A2, ATP2B1, ATP7A, ATP9A, ATP9B, ATRN, ATXN7, ATXN7L1, AZGP1, B2M, B4GALNT2, B4GALT1, B4GALT5, BABAM2, BANP, BBOF1, BCAP29, BCAS3, BCL2L1, BCL9, BEND7, BHLHE40, BICRAL, BMPR2, BRAF, BRD4, BRI3, BRINP3, BTAF1, BTG2, BTNL9, C2orf68, C3orf52, CAB39L, CABP1, CACHD1, CACNA1D, CADPS2, CALB1, CAMTA1, CASP9, CAT, CBR4, CCDC12, CCDC125, CCDC60, CCDC68, CCDC85A, CCNI, CCNL1, CDC27, CDH12, CDH20, CDK17, CDK18, CDKL1, CDYL2, CEP70, CFAP69, CFH, CFTR, CHDH, CHGB, CHSY1, CLCN3, CLDN1, CLINT1, CLIP1, CMSS1, CMTM8, CNTLN, CNTNAP5, COA1, COBL, COG5, COL19A1, COL24A1, COMMD10, COX10, COX7A2L, CPAMD8, CPEB2, CPVL, CRADD, CREB1, CRHBP, CRLF3, CRTC3, CRY1, CRYBG1, CS, CSGALNACT1, CSMD1, CSNK1A1, CTNNAL1, CTSH, CUEDC1, CUL5, CWF19L2, CYB5A, CYB5B, CYP3A5, CYSTM1, CYTH3, CYTIP, D2HGDH, DCAF1, DCP1A, DCPS, DCTN4, DENND4A, DEPDC1B, DESI1, DGKI, DHX9, DIAPH1, DIO1, DIXDC1, DLG5, DLGAP2, DMRT2, DNAH11, DNAJB6, DNAJC16, DNAJC6, DNER, DOCK9, DSG2, DTNBP1, DUSP9, DYNC2H1, DYSF, DZIP1, ECHDC2, EDARADD, EFCAB14, EFEMP1, EFNB2, EFR3B, EGFL7, EHD3, EIF2AK3, ELL2, ELOVL6, ELP3, ELP4, EMID1, EML1, EML6, EMX1, EMX2, ENOSF1, ENOX2, ENPP3, ENTPD5, EPC2, EPCAM, EPHX2, EPN1, ERG, ERI3, ERICH1, ERMP1, ERO1A, ESF1, ESYT2, ETV6, EXOSC7, EYA2, EYA3, EZR, FA2H, FAF1, FAM135A, FAM13C, FAM169A, FAM184B, FAM185A, FAM193A, FAM227B, FAR2, FASTKD1, FAT4, FBXL17, FBXL3, FBXL4, FBXO11, FBXO28, FBXW11, FBXW7, FECH, FER, FEZ2, FGD5, FHIP1A, FLT1, FLYWCH1, FMN1, FMNL3, FN3K, FNIP2, FOSL2, FOXK2, FUBP3, FXR1, FXYD4, GABRA2, GABRB1, GAK, GALK2, GALNT11, GALNT2, GALNT7, GAS2, GBE1, GBF1, GCH1, GCLC, GFOD1, GLCE, GLYATL2, GMPR, GNA14, GNG7, GNGT1, GOLPH3, GON4L, GOSR2, GPC4, GPCPD1, GPD1L, GPR160, GPRC5B, GRAMD2B, GRAPL, GRM5, GRM7, GRM8, GSAP, GSE1, HAAO, HACD2, HADHB, HAO2, HDAC7, HDHD3, HECTD1, HECW2, HEG1, HEPACAM2, HES1, HGSNAT, HIF1A, HIF3A, HIP1R, HKDC1, HLF, HMGCS1, HNRNPC, HOMER1, HOOK2, HOOK3, HOXD10, HPCAL1, HPSE, HS6ST1, HS6ST3, HSD17B12, HUNK, IDH1, IFIT5, IFITM10, IFRD1, IFT140, IFT74, IGFBP4, IL1RAPL2, IMPA2, INPP5J, INTS6, INVS, IQCK, IRAK3, IRS1, ITPK1, ITPR2, IYD, JADE1, JADE3, JMY, KATNAL2, KBTBD12, KCNC3, KCNC4, KCNH6, KCNJ6, KCNK13, KCNMB4, KCNQ1, KCNT2, KCTD7, KDM5B, KDR, KIAA0232, KIAA1328, KIAA1671, KIF1B, KIRREL3, KIT, KIZ, KLF2, KLHL23, KLHL3, KLRD1, KSR1, L2HGDH, LAMA3, LAMC1, LATS2, LCLAT1, LDLR, LEF1, LHFPL3, LIMS3, LIN7A, LIPA, LIPH, LPA, LRFN5, LRIG2, LRP6, LRRC1, LRRC7, LRRFIP1, LRRFIP2, LRRN2, LY86, LYN, LYPD6, LYPD6B, MAL2, MAML2, MAN2A1, MAP3K21, MAP4K4, MAPK10, MAPK14, MAPKAPK2, MAPRE2, MARK4, MBOAT1, MBP, MCTP1, MECP2, MERTK, METTL16, MFAP3, MFSD12, MGAM, MGAT4C, MGST1, MID1, MIDN, MINDY2, MKLN1, MMP13, MMP24OS, MREG, MRPL19, MSANTD2, MSN, MT1G, MTCL2, MTHFD1L, MTHFR, MTOR, MTUS1, MTX2, MVB12B, MYH10, MYH14, MYO5C, MYO6, NAA35, NAIP, NAP1L4, NASP, NBDY, NCOA1, NCOA2, NCOA3, NCOR1, NDRG1, NEGR1, NEK1, NEXMIF, NEXN, NF2, NFX1, NGEF, NGLY1, NHEJ1, NHLRC2, NIPAL1, NKTR, NOSTRIN, NOTCH4, NPC1, NPEPPS, NPLOC4, NPTN, NR4A2, NR4A3, NRCAM, NRDC, NRG2, NSD1, NSD3, NTRK1, NUP155, NUP214, NXNL2, NXPH2, OCLN, OGDH, OPRM1, OTUD7A, OXSR1, P4HA1, PAK4, PAPPA, PAPPA2, PAPSS2, PCDH7, PCGF5, PCSK7, PDE3B, PDE5A, PDIA5, PDPK1, PDXK, PEAK1, PECAM1, PELI2, PER1, PEX7, PFKFB3, PFKP, PGAP1, PHF20, PHKB, PHLDB2, PID1, PIEZO1, PIGU, PIK3C2B, PIK3R3, PILRB, PISD, PITPNB, PITPNM2, PKM, PLA2G12A, PLAT, PLCXD3, PLCZ1, PLD1, PLEKHA2, PLEKHA6, PLEKHA8, PLEKHB2, PLIN5, PLS1, PLXNA2, POLD3, POLR2A, PPARD, PPFIBP2, PPM1B, PPM1K, PPP1CB, PPP1R12B, PPP2R2B, PPP2R5E, PPP3CC, PPP4R3A, PPTC7, PREX2, PRKAG2, PRKAR1A, PRKD2, PRMT9, PRPF38B, PRPS2, PRTG, PSEN1, PSME4, PSMG4, PTER, PTGFR, PTP4A2, PTPRB, PTPRR, PYY, R3HDML, RAB10, RAB1A, RAB31, RAB40B, RAB40C, RACGAP1, RAD50, RAD51B, RAD54L2, RALBP1, RALGAPA1, RAP2C, RASAL1, RASGEF1B, RASGRP3, RB1, RBFOX2, RBM47, RDH10, REL, REV1, RFX3, RGPD1, RGS7, RHCG, RHOA, RHOT1, RIDA, RNF114, RNF144A, RNF144B, RNF19A, RNF212B, RNGTT, RNPC3, ROR2, RPRD2, RPS6KA2, RRAGD, RRBP1, RREB1, RSU1, RTN3, RTN4, RUNDC3B, RUNX1T1, RXFP1, RYBP, SACK1B, SAFB2, SALL3, SAMD4B, SCAI, SCD5, SCMH1, SCNN1B, SCNN1G, SDC2, SEC14L1, SEC23B, SELENOI, SERGEF, SERPINF2, SESTD1, SETBP1, SETD3, SFXN1, SGCD, SGK1, SGSM2, SH2D3C, SH3BP5, SH3RF3, SH3TC1, SHANK3, SHC3, SIL1, SIMC1, SINHCAF, SLC11A2, SLC12A2, SLC12A3, SLC16A4, SLC19A3, SLC20A1, SLC22A11, SLC22A3, SLC22A7, SLC23A2, SLC24A3, SLC25A27, SLC25A29, SLC26A4, SLC2A11, SLC30A8, SLC35B4, SLC35D1, SLC35F4, SLC38A1, SLC39A10, SLC39A14, SLC3A1, SLC44A1, SLC4A1, SLC4A7, SLC5A10, SLC5A11, SLC6A12, SLC7A1, SLC7A6, SLC7A8, SLC7A9, SLC9A2, SLCO2A1, SLCO4C1, SMAD3, SMARCA2, SMARCC1, SMCHD1, SMIM8, SMTNL2, SMYD3, SNRK, SNRPN, SNTB2, SNTG1, SNX2, SNX29, SNX9, SORCS2, SORD, SOX6, SP100, SPATA6, SPATS2, SPIN1, SPOPL, SPPL2A, SRGAP3, SRPK1, SSH1, ST18, ST3GAL4, ST6GALNAC5, STAC, STAM, STAM2, STAP1, STARD13, STIM2, STK17A, STK24, STK32A, STON2, STPG2, STRN, STUM, STX5, SUSD6, SUZ12, SVEP1, SVOPL, SYAP1, SYNDIG1, SYNE2, SYT17, SYTL4, TAF4B, TANGO2, TBC1D16, TBC1D32, TBC1D9, TBL1X, TC2N, TCF24, TCF25, TCF7L2, TCHP, TCP11L1, TDRD3, TEK, TFAP2A, TFB1M, TFDP1, TFEC, TFRC, TGFBR1, TGFBR2, THOC2, TIAM1, TLDC2, TLE1, TLK1, TM9SF4, TMEM184C, TMEM192, TMEM207, TMEM38A, TMEM38B, TMEM45B, TMEM87A, TMTC2, TNRC18, TOB1, TOM1L1, TOP1, TPK1, TRA2A, TRAK1, TRIM24, TRIM50, TRIM56, TRPM6, TRPM7, TSHZ1, TSPAN12, TSPAN8, TSPAN9, TTC1, TTC14, TTC19, TTC3, TTC7A, TUBGCP2, TULP3, TWSG1, U2SURP, UBAP1, UBR3, UHMK1, ULK4, UNC13B, UNC13C, UPF3A, UQCRH, USP2, USP37, USP43, VAT1L, VAV2, VDR, VEPH1, VPS37B, VRK2, VWA8, WASF2, WASHC3, WDPCP, WDR44, WDR45, WIPF2, WWC1, WWP2, XAF1, XIAP, XPA, XRCC5, XRCC6, YWHAQ, ZBTB35, ZBTB4, ZDHHC3, ZFP64, ZFYVE16, ZGPAT, ZHX2, ZMAT1, ZMPSTE24, ZMYM2, ZMYND8, ZNF10, ZNF121, ZNF135, ZNF141, ZNF208, ZNF395, ZNF431, ZNF438, ZNF44, ZNF493, ZNF516, ZNF518A, ZNF544, ZNF559, ZNF704, ZNF710, ZNRF1, ZNRF2, ZYG11A
Column: jci-135-155191-s214.xlsx-Fig_1B_-_left-SYMBOL; jci-135-155191-s214.xlsx-Fig_1B_-_left-hgnc_symbol; jci-135-155191-s214.xlsx-Fig_1B_-_right-SYMBOL; jci-135-155191-s214.xlsx-Fig_1B_-_right-hgnc_symbol

Genes (856): A1CF, AAGAB, AAK1, ABCC4, ABHD18, ABHD3, ABLIM3, ABTB2, ACACB, ACADM, ACADVL, ACAT1, ACOX1, ACOX2, ACSS1, ACTR3, ACVR1, ACVR1B, ADAM22, ADAM9, ADAMTS6, ADAMTSL3, ADARB2, ADCY1, ADD1, ADGRF1, ADGRL4, ADNP, AEBP2, AFF1, AGO2, AHCYL2, AIF1L, AJAP1, AK9, AKAP19, ALDH1A1, AMY2B, ANK2, ANKRD10, ANKRD13A, ANKRD13C, ANKRD26, ANKS1B, ANO6, ANP32A, AOX1, AP1B1, AP1G1, APOO, APPBP2, AQP6, ARAP1, ARAP3, AREL1, ARFGEF1, ARFGEF3, ARHGAP31, ARHGAP44, ARHGAP5, ARID1B, ARID3A, ARID4A, ARID5B, ARL5C, ARMC2, ASAP1, ASIP, ASPA, ASRGL1, ATF6, ATG10, ATP10D, ATP2A2, ATP2B1, ATP7A, ATP9A, ATP9B, ATRN, ATXN7L1, AZGP1, B2M, B4GALNT2, B4GALT1, B4GALT5, BABAM2, BANP, BBOF1, BCAP29, BCAS3, BCL2L1, BCL9, BEND7, BHLHE40, BICRAL, BMPR2, BRAF, BRD4, BRI3, BRINP3, BTAF1, BTG2, BTNL9, C2orf68, C3orf52, CAB39L, CABP1, CACHD1, CACNA1D, CADPS2, CALB1, CAMTA1, CASP9, CAT, CBR4, CCDC12, CCDC60, CCDC68, CCDC85A, CCNI, CCNL1, CDC27, CDH12, CDH20, CDK17, CDK18, CDKL1, CDYL2, CEP70, CFAP69, CFH, CFTR, CHDH, CHGB, CHSY1, CLCN3, CLDN1, CLINT1, CLIP1, CMSS1, CMTM8, CNTLN, CNTNAP5, COA1, COBL, COG5, COL19A1, COL24A1, COMMD10, COX10, COX7A2L, CPAMD8, CPEB2, CPVL, CRADD, CREB1, CRHBP, CRLF3, CRTC3, CRY1, CRYBG1, CS, CSGALNACT1, CSMD1, CSNK1A1, CTNNAL1, CTSH, CUEDC1, CUL5, CWF19L2, CYB5A, CYB5B, CYP3A5, CYSTM1, CYTH3, CYTIP, D2HGDH, DCAF1, DCP1A, DCPS, DCTN4, DENND4A, DEPDC1B, DESI1, DGKI, DHX9, DIAPH1, DIO1, DIXDC1, DLGAP2, DMRT2, DNAH11, DNAJB6, DNAJC16, DNAJC6, DNER, DOCK9, DSG2, DTNBP1, DUSP9, DYNC2H1, DYSF, DZIP1, ECHDC2, EDARADD, EFCAB14, EFEMP1, EFNB2, EFR3B, EGFL7, EHD3, EIF2AK3, ELL2, ELOVL6, ELP3, ELP4, EMID1, EML1, EML6, EMX1, EMX2, ENOSF1, ENOX2, ENPP3, ENTPD5, EPC2, EPCAM, EPHX2, EPN1, ERG, ERI3, ERICH1, ERMP1, ERO1A, ESF1, ESYT2, ETV6, EXOSC7, EYA2, EYA3, EZR, FA2H, FAF1, FAM135A, FAM13C, FAM169A, FAM184B, FAM185A, FAM193A, FAM227B, FAR2, FASTKD1, FAT4, FBXL17, FBXL3, FBXL4, FBXO11, FBXO28, FBXW11, FBXW7, FECH, FER, FEZ2, FGD5, FHIP1A, FLT1, FLYWCH1, FMN1, FMNL3, FN3K, FNIP2, FOSL2, FOXK2, FUBP3, FXR1, FXYD4, GABRA2, GABRB1, GAK, GALK2, GALNT11, GALNT2, GALNT7, GAS2, GBE1, GBF1, GCH1, GCLC, GFOD1, GLCE, GLYATL2, GMPR, GNA14, GNG7, GNGT1, GOLPH3, GON4L, GOSR2, GPC4, GPCPD1, GPD1L, GPR160, GPRC5B, GRAMD2B, GRAPL, GRM5, GRM7, GRM8, GSAP, GSE1, HAAO, HACD2, HADHB, HAO2, HDAC7, HDHD3, HECTD1, HECW2, HEG1, HEPACAM2, HES1, HGSNAT, HIF1A, HIF3A, HIP1R, HKDC1, HLF, HMGCS1, HNRNPC, HOMER1, HOOK2, HOOK3, HOXD10, HPCAL1, HPSE, HS6ST1, HS6ST3, HSD17B12, HUNK, IDH1, IFIT5, IFITM10, IFRD1, IFT140, IFT74, IGFBP4, IL1RAPL2, IMPA2, INPP5J, INTS6, INVS, IQCK, IRAK3, IRS1, ITPR2, IYD, JADE1, JADE3, JMY, KATNAL2, KBTBD12, KCNC3, KCNC4, KCNH6, KCNJ6, KCNK13, KCNMB4, KCNQ1, KCNT2, KCTD7, KDM5B, KDR, KIAA0232, KIAA1328, KIAA1671, KIF1B, KIRREL3, KIT, KIZ, KLF2, KLHL3, KLRD1, KSR1, L2HGDH, LAMA3, LAMC1, LATS2, LCLAT1, LDLR, LEF1, LHFPL3, LIMS3, LIN7A, LIPA, LIPH, LPA, LRFN5, LRIG2, LRP6, LRRC1, LRRC7, LRRFIP1, LRRFIP2, LRRN2, LY86, LYN, LYPD6, LYPD6B, MAL2, MAML2, MAN2A1, MAP3K21, MAP4K4, MAPK10, MAPK14, MAPKAPK2, MAPRE2, MARK4, MBOAT1, MBP, MCTP1, MECP2, MERTK, METTL16, MFAP3, MFSD12, MGAM, MGAT4C, MGST1, MID1, MIDN, MINDY2, MKLN1, MMP13, MMP24OS, MREG, MRPL19, MSANTD2, MSN, MT1G, MTCL2, MTHFD1L, MTHFR, MTOR, MTUS1, MTX2, MVB12B, MYH10, MYH14, MYO5C, MYO6, NAA35, NAP1L4, NASP, NBDY, NCOA1, NCOA2, NCOA3, NCOR1, NDRG1, NEGR1, NEK1, NEXMIF, NEXN, NF2, NFX1, NGEF, NGLY1, NHEJ1, NHLRC2, NIPAL1, NKTR, NPC1, NPEPPS, NPLOC4, NPTN, NR4A2, NR4A3, NRCAM, NRDC, NRG2, NSD1, NSD3, NTRK1, NUP155, NUP214, NXNL2, NXPH2, OGDH, OPRM1, OTUD7A, OXSR1, P4HA1, PAK4, PAPPA, PAPPA2, PAPSS2, PCDH7, PCGF5, PCSK7, PDE3B, PDE5A, PDIA5, PDPK1, PDXK, PEAK1, PECAM1, PELI2, PER1, PEX7, PFKFB3, PFKP, PGAP1, PHF20, PHKB, PHLDB2, PID1, PIEZO1, PIGU, PIK3C2B, PIK3R3, PILRB, PISD, PITPNB, PITPNM2, PKM, PLA2G12A, PLAT, PLCXD3, PLCZ1, PLD1, PLEKHA2, PLEKHA6, PLEKHA8, PLEKHB2, PLIN5, PLS1, PLXNA2, POLD3, POLR2A, PPARD, PPFIBP2, PPM1B, PPM1K, PPP1CB, PPP1R12B, PPP2R2B, PPP2R5E, PPP3CC, PPP4R3A, PPTC7, PREX2, PRKAG2, PRKAR1A, PRKD2, PRMT9, PRPF38B, PRPS2, PRTG, PSEN1, PSME4, PSMG4, PTER, PTGFR, PTP4A2, PTPRB, PTPRR, PYY, R3HDML, RAB10, RAB1A, RAB31, RAB40B, RAB40C, RACGAP1, RAD50, RAD51B, RAD54L2, RALBP1, RALGAPA1, RAP2C, RASAL1, RASGEF1B, RASGRP3, RB1, RBFOX2, RBM47, RDH10, REL, REV1, RFX3, RGPD1, RGS7, RHCG, RHOA, RHOT1, RIDA, RNF114, RNF144A, RNF144B, RNF19A, RNF212B, RNGTT, RNPC3, ROR2, RPRD2, RPS6KA2, RRAGD, RRBP1, RREB1, RSU1, RTN3, RTN4, RUNDC3B, RUNX1T1, RXFP1, RYBP, SACK1B, SAFB2, SAMD4B, SCAI, SCD5, SCMH1, SCNN1B, SCNN1G, SDC2, SEC14L1, SEC23B, SELENOI, SERGEF, SERPINF2, SESTD1, SETBP1, SETD3, SFXN1, SGCD, SGK1, SGSM2, SH2D3C, SH3BP5, SH3RF3, SH3TC1, SHANK3, SHC3, SIL1, SIMC1, SINHCAF, SLC11A2, SLC12A2, SLC12A3, SLC16A4, SLC19A3, SLC20A1, SLC22A11, SLC22A3, SLC22A7, SLC23A2, SLC24A3, SLC25A27, SLC25A29, SLC26A4, SLC2A11, SLC30A8, SLC35B4, SLC35D1, SLC35F4, SLC38A1, SLC39A10, SLC39A14, SLC3A1, SLC44A1, SLC4A1, SLC4A7, SLC5A10, SLC5A11, SLC6A12, SLC7A1, SLC7A6, SLC7A8, SLC7A9, SLC9A2, SLCO2A1, SLCO4C1, SMAD3, SMARCA2, SMARCC1, SMCHD1, SMIM8, SMTNL2, SMYD3, SNRK, SNRPN, SNTB2, SNTG1, SNX2, SNX29, SNX9, SORCS2, SORD, SOX6, SP100, SPATA6, SPATS2, SPIN1, SPOPL, SPPL2A, SRGAP3, SRPK1, SSH1, ST18, ST3GAL4, ST6GALNAC5, STAC, STAM, STAM2, STAP1, STARD13, STIM2, STK17A, STK24, STK32A, STON2, STPG2, STRN, STUM, STX5, SUSD6, SUZ12, SVEP1, SVOPL, SYAP1, SYNDIG1, SYNE2, SYT17, SYTL4, TAF4B, TANGO2, TBC1D16, TBC1D32, TBC1D9, TBL1X, TCF24, TCF25, TCF7L2, TCHP, TCP11L1, TDRD3, TEK, TFAP2A, TFB1M, TFDP1, TFEC, TFRC, TGFBR1, TGFBR2, THOC2, TIAM1, TLDC2, TLE1, TLK1, TM9SF4, TMEM184C, TMEM192, TMEM207, TMEM38A, TMEM38B, TMEM45B, TMEM87A, TMTC2, TNRC18, TOB1, TOM1L1, TOP1, TPK1, TRA2A, TRAK1, TRIM24, TRIM50, TRIM56, TRPM6, TRPM7, TSHZ1, TSPAN12, TSPAN8, TSPAN9, TTC1, TTC14, TTC19, TTC3, TTC7A, TUBGCP2, TULP3, TWSG1, U2SURP, UBAP1, UBR3, UHMK1, ULK4, UNC13B, UNC13C, UPF3A, UQCRH, USP2, USP37, USP43, VAT1L, VAV2, VDR, VEPH1, VPS37B, VRK2, VWA8, WASF2, WASHC3, WDPCP, WDR44, WDR45, WIPF2, WWC1, WWP2, XAF1, XIAP, XPA, XRCC5, XRCC6, YWHAQ, ZBTB35, ZBTB4, ZDHHC3, ZFP64, ZFYVE16, ZGPAT, ZHX2, ZMAT1, ZMPSTE24, ZMYM2, ZMYND8, ZNF10, ZNF121, ZNF135, ZNF141, ZNF208, ZNF395, ZNF431, ZNF438, ZNF44, ZNF493, ZNF516, ZNF518A, ZNF544, ZNF559, ZNF704, ZNF710, ZNRF1, ZNRF2, ZYG11A
Column: jci-135-155191-s214.xlsx-Fig_1B_-_left-ensembl_gene_id; jci-135-155191-s214.xlsx-Fig_1B_-_right-ensembl_gene_id

Paper: PMC12259268 (part 2 of 2)
